Paper: PMC11272581
Gene lists read by software from the paper's tables and supplementary files (Rummagene). Names were converted to human gene symbols, whatever the organism studied; row order is not kept.

Column: 42255_2024_1060_MOESM5_ESM.xlsx-Table_2_-_ASS1_IP_MS-Unnamed_3
Genes (1376): AAAS AATF ABCC8 ABCD3 ABCE1 ABCF2 ABLIM1 ACIN1 ACOT7 ACOT9 ACTB ACTG1 ACTL6A ACTN1 ACTN4 ACTR1A ACTR1B ACTR3 ACTR8 ADAR ADNP ADRM1 AHCTF1 AHDC1 AHNAK AHNAK2 AHSA1 AKAP8 AKAP8L ALDH18A1 ALKBH5 ALOX5 ALYREF ANAPC1 ANAPC15 ANAPC4 ANAPC7 ANP32B AP2B1 AP2M1 APOBEC3C APOOL APTX AQR ARCN1 ARGLU1 ARHGAP29 ARID1A ARID1B ARID2 ARID3A ARID3B ARL6IP5 ASNS ASS1 ATAD1 ATAD3A ATAD3B ATF7IP ATP5F1A ATP5F1B ATP5F1C ATP5MF ATP6V0C ATP6V1A AZIN2 BAG2 BAZ1A BAZ1B BCAP31 BCAS2 BCKDK BCL7C BCLAF1 BMS1 BOD1L1 BOK BOP1 BPTF BRD7 BRD8 BRIX1 BSG BTAF1 BUB3 BUD13 BYSL BZW2 C11orf98 C18orf21 C1QBP CAD CALU CAND1 CANX CAPN1 CAPRIN1 CAPZA1 CAPZB CARD19 CAV1 CAV2 CAVIN1 CBX3 CBX8 CCAR1 CCAR2 CCDC12 CCDC137 CCNT1 CCT2 CCT3 CCT4 CCT5 CCT6A CCT6B CCT7 CCT8 CD2BP2 CD44 CD59 CDC16 CDC23 CDC27 CDC42 CDC5L CDC73 CDCA7L CDCP1 CDK1 CDK12 CDK9 CEBPZ CENPF CETN2 CFL1 CGN CHAMP1 CHCHD3 CHCHD6 CHD4 CHERP CHTF18 CHTOP CIRBP CKB CLDN7 CLDND1 CLMN CLTC CMAS CMSS1 CNN3 COIL COL1A1 COL1A2 COPA COPB1 CORO1C CORO2A COX4I1 COX5A COX5B COX6A1 COX6B1 COX7A2 COX7A2L COX7C CPSF1 CPSF2 CPSF3 CPSF4 CPSF6 CPSF7 CRNKL1 CROCC CSE1L CSNK1A1 CSNK2A2 CSNK2B CSTF1 CSTF2 CSTF2T CSTF3 CTBP2 CTCF CTNNA1 CTNNA2 CTNNB1 CTNNBL1 CTNND1 CTR9 CTTN CUL1 CWC15 CYB5B CYC1 CYSRT1 DARS1 DAXX DAZAP1 DBN1 DBT DCAF1 DCAF7 DCD DCP1A DCP1B DCUN1D3 DDB1 DDB2 DDOST DDX1 DDX10 DDX17 DDX18 DDX21 DDX23 DDX24 DDX31 DDX39A DDX39B DDX41 DDX42 DDX46 DDX47 DDX49 DDX5 DDX50 DDX51 DDX52 DDX54 DDX56 DDX6 DEK DHX15 DHX16 DHX30 DHX37 DHX38 DHX40 DHX8 DHX9 DIDO1 DIMT1 DIS3 DISC1 DKC1 DLAT DMAP1 DMD DNAH11 DNAJA1 DNAJA2 DNAJA3 DNAJB6 DNAJC11 DNAJC9 DNM2 DNMT1 DNTTIP1 DPF2 DPM1 DSC2 DSG2 DSP DUSP11 DYNC1H1 DYNC1I2 DYNC1LI1 DYNLT1 EBNA1BP2 EDC3 EDC4 EEF1B2 EEF1D EEF1G EEF2 EFR3A EFTUD2 EHD1 EHD2 EHD4 EHMT1 EHMT2 EIF2AK2 EIF3A EIF3D EIF3E EIF3F EIF3G EIF3H EIF3I EIF4A3 EIF4B EIF4G1 EIF5A EIF5B EIF6 ELAVL1 ELOB ELOC EMD EMSY ENO1 EP400 EPCAM EPHA2 EPPK1 ERCC2 ERCC3 ERH ESF1 ESRP1 ETV6 EVPL EWSR1 EXOSC10 EXOSC2 EXOSC3 EXOSC4 EXOSC6 EXOSC7 EXOSC9 EZR F11R FAF2 FARSA FASN FAU FBL FBLL1 FBXO11 FDXR FILIP1L FIP1L1 FLNA FLNB FLNC FLOT1 FLOT2 FNBP4 FNIP1 FOSL1 FOXJ3 FTSJ3 FUBP1 FUBP3 FUS FXR1 FXR2 FYTTD1 G3BP1 G3BP2 GAPDH GAR1 GATAD1 GATAD2A GATAD2B GCN1 GDF15 GHITM GLI4 GLIPR2 GLYR1 GNAI1 GNAI2 GNAI3 GNB1 GNB2 GNG12 GNL2 GNL3 GNL3L GOLGA7 GPATCH11 GPATCH4 GPRC5A GRN GRSF1 GRWD1 GSE1 GSPT1 GTF2H1 GTF2H4 GTF2I GTF3C1 GTF3C2 GTF3C3 GTF3C4 GTF3C5 GTPBP4 H1-0 H1-2 H4C1 HACD2 HACD3 HCFC1 HDAC1 HDAC2 HDLBP HEATR1 HELLS HEXIM1 HIP1R HLTF HMG20A HMGXB4 HNRNPA0 HNRNPA2B1 HNRNPA3 HNRNPAB HNRNPC HNRNPD HNRNPDL HNRNPF HNRNPH1 HNRNPH2 HNRNPH3 HNRNPK HNRNPL HNRNPLL HNRNPM HNRNPR HNRNPU HNRNPUL1 HNRNPUL2 HOXB4 HP1BP3 HRNR HSD17B4 HSP90AA1 HSP90AB1 HSP90B1 HSPA4 HSPA5 HSPA8 HSPA9 HSPB1 HSPD1 HTATSF1 IGLL5 IK ILF2 ILF3 ILK IMMT IMP3 IMPDH2 INPP5K INTS1 INTS10 INTS11 INTS12 INTS13 INTS14 INTS15 INTS2 INTS3 INTS4 INTS5 INTS6 INTS7 INTS8 INTS9 IPO7 IQGAP1 IRF2BPL ISYNA1 ITGB4 ITPR2 ITPR3 ITPRID2 IWS1 JMJD1C JUNB JUP KATNAL2 KDM1A KEAP1 KHDRBS1 KHDRBS3 KHSRP KIAA1217 KIAA1671 KIF22 KIF23 KIF4A KIFC1 KLF5 KMT2A KNOP1 KPNA1 KPNA2 KPNA3 KPNB1 KRI1 KRR1 KRT1 KRT10 KRT14 KRT15 KRT16 KRT17 KRT18 KRT19 KRT2 KRT20 KRT23 KRT5 KRT6A KRT7 KRT75 KRT8 KRT80 KRT9 L3MBTL3 LAD1 LARP7 LAS1L LBR LDHB LEMD2 LEMD3 LENG8 LEO1 LGALS1 LGALS3 LGALS3BP LIG3 LIMA1 LLPH LMNA LMNB1 LMNB2 LRPPRC LRRC59 LRWD1 LSM4 LTF LUC7L LUC7L2 LUC7L3 LUZP2 LYAR LYN LYPLA2 MACF1 MAD1L1 MAGEB2 MAGOHB MAK16 MAL2 MAP4 MAP7 MATR3 MAZ MBD2 MBD3 MBNL1 MBNL2 MCM2 MCM3 MCM3AP MCM4 MCM5 MCM6 MCM7 MDC1 MDN1 MED1 MED12 MED13L MED14 MED16 MED17 MED19 MED20 MED23 MED24 MED27 MED4 MED6 MEPCE MFAP1 MGST2 MGST3 MICOS13 MIDEAS MISP MKI67 MLF2 MLLT1 MNAT1 MORC2 MORC3 MORF4L1 MPHOSPH10 MPRIP MRE11 MRGBP MSH2 MSH6 MSI2 MT-CO1 MT-CO2 MT-ND1 MT-ND4 MT-ND5 MTA1 MTA2 MTA3 MTCH1 MTCH2 MTHFD1 MTHFD2 MTREX MTUS1 MTX2 MVP MYADM MYBBP1A MYH10 MYH14 MYH9 MYL6 MYO1B MYO1C MYO1D MYO6 NACC1 NACC2 NAF1 NAP1L1 NAT10 NCAPD3 NCBP1 NCBP3 NCOA5 NCOR2 NDUFA10 NDUFA11 NDUFA12 NDUFA13 NDUFA5 NDUFA8 NDUFA9 NDUFB10 NDUFB11 NDUFB3 NDUFB4 NDUFB5 NDUFB6 NDUFB8 NDUFB9 NDUFS1 NDUFS2 NDUFS3 NDUFS4 NDUFS5 NDUFS7 NDUFS8 NDUFV1 NDUFV2 NELFA NELFB NFAT5 NFIC NGDN NHP2 NIFK NIP7 NIPBL NIPSNAP1 NKRF NMNAT1 NOC2L NOC3L NOC4L NOL10 NOL11 NOL6 NOL7 NOL9 NOLC1 NOM1 NONO NOP10 NOP14 NOP16 NOP2 NOP53 NOP56 NOP58 NOP9 NPM1 NPM3 NSA2 NSD3 NT5E NUCLEOLIN NUDT21 NUMA1 NUP107 NUP133 NUP153 NUP155 NUP160 NUP188 NUP205 NUP210 NUP214 NUP35 NUP37 NUP54 NUP62 NUP85 NUP88 NUP93 NUP98 OCIAD2 OGT OMA1 OOEP ORC1 ORC2 ORC3 ORC4 ORC5 OSTC OTUD4 PABPC1 PABPN1 PACSIN3 PAF1 PAICS PALM PARP1 PATZ1 PAXBP1 PBRM1 PCBP1 PCBP2 PCID2 PCM1 PCNA PDCD11 PDHB PDLIM5 PDLIM7 PDP1 PDS5A PDS5B PELO PELP1 PES1 PGAM5 PHB1 PHB2 PHC2 PHC3 PHF12 PHF2 PHF3 PHF5A PHF6 PHLDB2 PIN1 PKM PKP2 PKP3 PKP4 PLCD3 PLEC PLK1 PLP2 PNN POGZ POLDIP3 POLR1A POLR1B POLR1C POLR1G POLR2A POLR2B POLR2E POLR2H POP1 POP4 PPAN PPFIA1 PPFIA4 PPHLN1 PPIA PPIE PPIG PPIH PPIL1 PPIL4 PPL PPM1D PPP1CA PPP1CB PPP1CC PPP1R10 PPP1R9B PPP2R1A PPP4R3A PRC1 PRDM10 PRDX1 PRKAR1A PRKDC PRMT1 PRNP PROCR PRP4K PRPF19 PRPF3 PRPF31 PRPF38A PRPF38B PRPF4 PRPF40A PRPF6 PRPF8 PRSS3 PSIP1 PSMA1 PSMA2 PSMA3 PSMA4 PSMA5 PSMA6 PSMB2 PSMB3 PSMB4 PSMB7 PSMC1 PSMC2 PSMC3 PSMC4 PSMC5 PSMC6 PSMD1 PSMD11 PSMD12 PSMD13 PSMD14 PSMD2 PSMD3 PSMD4 PSMD6 PSMD7 PSMD8 PSPC1 PTBP1 PTBP3 PTGES PUF60 PWP2 PYCR1 QSER1 RAB10 RAB35 RAB7A RAC1 RACGAP1 RACK1 RAD18 RAD21 RAD23B RAD50 RAE1 RALY RAN RANBP2 RANGAP1 RAP1A RAVER1 RB1 RBAK RBBP4 RBBP5 RBBP6 RBBP7 RBM10 RBM12B RBM14 RBM15 RBM17 RBM25 RBM26 RBM27 RBM28 RBM3 RBM33 RBM34 RBM39 RBM4 RBM42 RBM45 RBM4B RBM5 RBM6 RBM7 RBM8A RCC1 RCC2 RCN1 RCN2 RCOR1 REPIN1 RESF1 RFC1 RFC2 RFC3 RFC4 RFC5 RFX1 RIF1 RING1 RIOX1 RMP64 RNF169 RNF2 RNF20 RNF40 RNPS1 RPA1 RPA3 RPF2 RPL10 RPL10A RPL11 RPL12 RPL13 RPL13A RPL14 RPL15 RPL17 RPL18 RPL18A RPL19 RPL21 RPL22 RPL22L1 RPL23 RPL23A RPL24 RPL27 RPL27A RPL28 RPL29 RPL3 RPL30 RPL31 RPL34 RPL35 RPL35A RPL36 RPL38 RPL4 RPL5 RPL6 RPL7 RPL7A RPL7L1 RPL8 RPL9 RPLP1 RPLP2 RPN1 RPN2 RPP21 RPP30 RPRD2 RPS11 RPS12 RPS13 RPS14 RPS15 RPS15A RPS16 RPS17 RPS18 RPS19BP1 RPS2 RPS20 RPS23 RPS24 RPS25 RPS27 RPS3 RPS3A RPS4X RPS5 RPS6 RPS7 RPS8 RPS9 RPSA RRAS RRAS2 RRM1 RRP1 RRP12 RRP15 RRP1B RRP7A RRP9 RRS1 RSL1D1 RSRC2 RTCB RUNX1 RUNX3 RUVBL1 RUVBL2 S100A10 S100A14 S100A16 SACK1F SACK1H SAFB SAMD1 SAMM50 SAP130 SAP18 SART1 SART3 SCAF4 SCAF8 SCRIB SDAD1 SEC11A SEC13 SEC16A SEC61A1 SEC61B SEH1L SENP1 SENP3 SERBP1 SERPINH1 SETD1A SF1 SF3A1 SF3A2 SF3A3 SF3B1 SF3B2 SF3B3 SF3B4 SF3B5 SF3B6 SFPQ SFSWAP SFXN1 SGF29 SGMS1 SIN3A SIN3B SINHCAF SKIC8 SLC16A1 SLC25A1 SLC25A11 SLC25A3 SLC25A5 SLC2A1 SLC3A2 SLC4A1AP SLC75A1 SLTM SLU7 SMAD4 SMARCA2 SMARCA4 SMARCA5 SMARCAD1 SMARCB1 SMARCC1 SMARCC2 SMARCD1 SMARCD2 SMARCE1 SMC1A SMC2 SMC3 SMC4 SMCHD1 SMPD4 SMPDL3B SMU1 SNAP23 SND1 SNRNP200 SNRNP40 SNRNP70 SNRPA SNRPA1 SNRPB2 SNRPC SNRPD1 SNRPD2 SNRPD3 SNRPE SNRPF SNU13 SNW1 SOAT1 SON SP1 SP3 SPCS2 SPCS3 SPOUT1 SPTAN1 SPTBN1 SQSTM1 SRBD1 SRC SRCAP SREK1 SRP14 SRP68 SRP72 SRRM1 SRRM2 SRRT SRSF1 SRSF10 SRSF11 SRSF2 SRSF3 SRSF4 SRSF5 SRSF6 SRSF7 SRSF9 SSB SSBP1 SSR1 SSR4 SSRP1 STAG1 STAG2 STAT1 STIM2 STOM STOML2 SUGP2 SUMO1 SUN1 SUN2 SUPT16H SUPT5H SUPT6H SURF4 SURF6 SUZ12 SYF2 SYMPK SYNCRIP SYNE3 TADA3 TAF15 TAF4 TAF5 TAF6 TAF7 TARDBP TBL3 TBP TCEANC TCERG1 TCF20 TCF7L2 TCOF1 TCP1 TECR TENT2 TERF2 TERF2IP TEX10 TFAM TFAP2D TFCP2 TFIP11 THAP12 THOC1 THOC2 THOC3 THOC5 THOC6 THRAP3 TJP1 TM7SF2 TMA16 TMCO1 TMED10 TMED2 TMEM109 TMEM201 TMEM205 TMEM43 TMEM63A TMOD3 TMPO TOE1 TOMM40 TOP1 TOP2A TOP2B TOR1AIP1 TP53 TP53BP1 TPR TPX2 TRA2A TRA2B TRAP1 TRERF1 TRIM25 TRIM27 TRIM28 TRIM72 TRIOBP TRIP12 TRIR TRMT1L TRPM4 TRRAP TSLIG3B TSPYL1 TSR1 TTN TUBA1C TUBA4A TUBB TUBB3 TUBB4B TUBB6 TUBB8 TUFM TWNK TXN U2AF2 U2SURP UAP1 UBAP2L UBP1 UBR2 UBR5 UBTF UCHL5 UHRF1 UQCRC1 UQCRC2 URB1 URB2 USP3 USP36 USP48 USP7 UTP11 UTP14A UTP15 UTP18 UTP20 UTP25 UTP3 UTP4 VAPA VARS1 VCP VDAC1 VDAC2 VDAC3 VEZF1 VIM VIRMA VRK1 WAC WAPL WDR12 WDR18 WDR26 WDR3 WDR33 WDR36 WDR43 WDR5 WDR74 WDR75 WDR82 WIZ WTAP XAB2 XPC XPO1 XPO5 XRCC5 XRCC6 XRN2 YAP1 YBX1 YEATS2 YES1 YLPM1 YTHDC1 YWHAE YWHAG YWHAQ YWHAZ YY1 YY2 ZBTB10 ZBTB20 ZBTB35 ZBTB43 ZBTB5 ZBTB7A ZBTB7B ZC3H11A ZC3H13 ZC3H14 ZC3H18 ZC3H4 ZCCHC8 ZDHHC5 ZFP1 ZFP62 ZFP91 ZFR ZKSCAN1 ZKSCAN8 ZMYM1 ZMYM3 ZMYM4 ZMYND11 ZMYND8 ZNF121 ZNF146 ZNF148 ZNF195 ZNF197 ZNF207 ZNF219 ZNF24 ZNF281 ZNF3 ZNF316 ZNF317 ZNF326 ZNF384 ZNF436 ZNF451 ZNF460 ZNF48 ZNF512 ZNF555 ZNF574 ZNF584 ZNF592 ZNF623 ZNF629 ZNF638 ZNF655 ZNF668 ZNF687 ZNF7 ZNF740 ZNF768 ZNF787

Column: 42255_2024_1060_MOESM5_ESM.xlsx-Table_4_-_Gene_expression-gene
Genes (2091): A4GALT AAAS AACS AADAT AAMDC AATF ABCA1 ABCA3 ABCA7 ABCB8 ABCC11 ABCC2 ABCD1 ABCF3 ABHD12 ABHD17A ABHD6 ABHD8 ABI1 ABI2 ABT1 ACAA1 ACAA2 ACACB ACADS ACADSB ACAP3 ACBD6 ACBD7 ACCS ACOT8 ACOT9 ACOXL ACP2 ACSF3 ACTMAP ACTN4 ACTR1B ACTR3 ADA ADAM19 ADAMTS7 ADAP1 ADAT2 ADCY7 ADCY9 ADGRA2 ADGRB1 ADGRL1 ADIRF ADM5 ADO ADPRS ADRA2C ADSS1 AGAP2 AGAP3 AGAP9 AGBL5 AGER AGK AGPAT2 AGPAT4 AGPS AGRN AGTRAP AJM1 AK1 AK3 AK4 AKAP19 ALDH2 ALDH4A1 ALG12 ALKBH6 ALKBH7 ALOX12B ALOX5 ALOXE3 AMBRA1 AMDHD1 AMH AMN ANAPC11 ANAPC16 ANAPC2 ANG ANKK1 ANKMY2 ANKRD11 ANKRD16 ANKRD29 ANKRD54 ANO9 ANP32B ANTXR2 ANXA2 ANXA4 AP1M1 AP1S1 AP2A1 AP2B1 AP2M1 AP3D1 AP5B1 APEX2 APH1B APOBEC3C APOBEC3F APOL6 ARAP1 ARC ARF5 ARFGAP1 ARFGAP2 ARHGAP12 ARHGAP17 ARHGAP21 ARHGAP24 ARHGEF10L ARHGEF18 ARHGEF37 ARHGEF40 ARID5B ARL2 ARL4C ARL6IP5 ARMC1 ARMC7 ARMCX6 ARNT ARPC4-TTLL3 ARPC5L ARVCF ASAH2B ASAP3 ASGR1 ASNS ASPRV1 ASRGL1 ASS1 ASTL ASTN2 ATAD1 ATAD3B ATAD3C ATAT1 ATF4 ATG9A ATG9B ATOX1 ATP13A1 ATP13A2 ATP1A1 ATP1B1 ATP5F1A ATP5F1B ATP5F1E ATP5MK ATP6V0C ATP6V0D1 ATP6V0E2 ATP6V1E1 ATP7B ATP8B1 ATP8B2 ATP8B3 ATPAF2 ATXN2L AVPI1 AXIN2 B2M B3GNT7 B4GALNT1 B9D1 B9D2 BABAM1 BAD BAG1 BAG6 BAHD1 BAIAP2 BAIAP3 BAK1 BAX BBS1 BCAP31 BCAR3 BCAS4 BCAT2 BCCIP BCL2L12 BCL7C BCL9 BCLAF1 BDH2 BDNF BEND6 BEX3 BHLHE41 BLOC1S5 BMERB1 BMP1 BMS1 BOK BOLA2B BORCS6 BORCS8-MEF2B BRCA1 BRK1 BRSK1 BST1 BTBD2 BTF3L4 BTG1 BTN2A2 BTN3A2 BTN3A3 BUD23 C12orf57 C12orf75 C16orf95 C17orf113 C18orf21 C19orf33 C1QBP C1QTNF1 C1orf116 C1orf210 C1orf216 C20orf204 C2orf68 C6orf141 C8orf82 CA11 CA2 CACFD1 CACNA1H CACNA2D2 CACNB1 CACTIN CALB2 CALCOCO2 CALD1 CALM3 CAMK1 CAMK1D CAP2 CAPG CAPN10 CAPN5 CAPNS1 CAPS2 CARD19 CARM1 CARMIL1 CARMIL3 CASKIN2 CASP6 CASTOR1 CASTOR2 CAT CAV1 CAVIN1 CAVIN3 CBARP CBFB CBLN3 CBR4 CBX8 CBY1 CCAR2 CCDC102A CCDC120 CCDC124 CCDC24 CCDC51 CCDC69 CCDC71L CCDC87 CCDC88A CCDC88C CCM2 CCN3 CCNG2 CCNH CCNJL CCNO CCS CCSER2 CCT2 CCT7 CD24 CD276 CD300A CD55 CD63 CD72 CD9 CD99 CD99L2 CDA CDAN1 CDC123 CDC23 CDC42BPG CDC42EP4 CDC73 CDH24 CDH3 CDK16 CDK2AP2 CDK5 CDKN1C CDKN2A CDR2L CEACAM1 CEBPZ CELSR1 CELSR2 CEMIP2 CENPH CENPK CENPQ CENPS CEP126 CERCAM CERS5 CES3 CGB2 CHCHD1 CHD4 CHD5 CHD8 CHKA CHMP2A CHMP6 CHN1 CHPT1 CHRNB1 CHRNB4 CHRNE CHST6 CHST7 CHTF8 CHURC1 CIAO2B CIAO3 CIB1 CIC CIMAP1B CISH CKMT1A CLCF1 CLCN4 CLDN23 CLDN4 CLDND1 CLIC3 CLIP2 CLK2 CLP1 CLPTM1 CLSPN CLSTN1 CLSTN3 CLTB CLU CMC1 CMTM3 CMTR1 CNBP CNKSR1 CNN2 CNN3 CNNM4 CNP CNPPD1 CNTNAP1 CNTNAP3B CNTROB COBL COG4 COG8 COL12A1 COL17A1 COL1A1 COL4A5 COL4A6 COL6A2 COL9A3 COLGALT1 COMMD1 COMMD3 COMT COPA COPE COPS6 COPS7A COPS9 COQ3 COQ4 COQ8B CORIN CORO1B CORO2A COTL1 COX7C COX8A CPE CPNE1 CPNE2 CPNE7 CPOX CPS1 CPT2 CPVL CRABP2 CRAT CREB3L4 CREG1 CRELD2 CRIP1 CRIP2 CRISPLD2 CRNKL1 CROCC CRTAP CSNK1D CSPG4 CSRNP1 CST3 CSTB CSTF1 CSTF2T CSTPP1 CTDP1 CTDSP1 CTF1 CTNNBIP1 CTR9 CTSA CTSB CTSC CTSZ CUEDC1 CUL7 CUTC CUX1 CWC27 CXCL1 CXCL2 CXCL3 CXCL8 CXorf38 CYB5R1 CYB5R2 CYB5R3 CYBC1 CYP1B1 CYP27B1 CYP2S1 CYP2U1 CYS1 CYTH1 DAB2IP DAGLA DAGLB DALRD3 DAPK3 DAPP1 DAZAP1 DBNDD1 DCAF11 DCAF6 DCAKD DCLRE1A DCLRE1C DDAH2 DDB2 DDHD2 DDIT4 DDIT4L DDX10 DDX50 DEAF1 DECR2 DEDD2 DEF6 DELE1 DENND2C DENND3 DENND5A DENND5B DEXI DFFA DGCR2 DGKA DGKQ DGKZ DGLUCY DGUOK DHRS11 DHTKD1 DHX37 DIAPH1 DIP2C DIS3L2 DISC1 DKC1 DLG4 DLX4 DMAP1 DMTN DNAH14 DNAI3 DNAJB12 DNAJB2 DNAJB5 DNAJC13 DNAJC22 DNAJC30 DNAJC4 DNAJC9 DNM2 DNTTIP1 DOCK6 DOK3 DOK4 DPYSL2 DRAP1 DRAXIN DSE DSP DTNA DTX2 DTX4 DUOX1 DUSP18 DUSP22 DUSP23 DUSP5 DVL3 DYNC1LI1 DYNC2I2 DYNLL1 DYNLRB1 DYRK3 DZANK1 DZIP1L EBNA1BP2 ECD ECH1 ECI2 ECSIT EDEM2 EDRF1 EEF1A1 EEF1AKMT2 EEF1AKMT4 EEF1B2 EEF2K EEF2KMT EFNA3 EFNB2 EGFL7 EGLN2 EHD2 EHF EHHADH EIF2AK1 EIF2B5 EIF3D EIF3J EIF4E3 ELAPOR2 ELFN1 ELFN2 ELMO3 ELOB ELP3 ELP6 EMC2 EMC8 EMC9 EMG1 ENDOV ENKD1 ENO2 ENO3 ENSA ENTREP1 EPB41L1 EPHA10 EPHA2 EPHB3 EPHX1 EPOR EPS8L1 ERBB2 ERBB3 ERF ERG28 ERGIC3 ERLIN1 ESAM ESF1 ESRRA ETHE1 ETNK2 ETV1 ETV4 EVA1C EVI5L EXOSC5 EXOSC7 EZH1 F12 F2R F3 FA2H FAAH FAAP20 FABP5 FAHD2A FAM111B FAM114A1 FAM120B FAM120C FAM124A FAM131A FAM149A FAM168A FAM171A1 FAM193B FAM234B FAM78A FAM89A FANCB FAR2 FARP1 FARSB FASTK FAU FBH1 FBXO16 FBXO46 FBXO9 FBXW5 FCHSD1 FCRLB FCSK FDXR FIBP FIS1 FKBP10 FKBP1A FKBP1B FKBP5 FKBP7 FKBP9 FLCN FLNB FLOT1 FLVCR2 FLYWCH2 FMNL1 FNTB FOSL1 FOXA3 FOXO3B FOXO6 FRAT2 FRMD5 FRRS1 FSAF1 FUCA1 FURIN FUS FUT1 FUT2 FUT3 FXR2 FXYD3 FZD2 G3BP1 G6PC3 GAA GABBR1 GABRE GAK GALNS GALNT14 GALNT5 GALNT6 GAS1 GAS2L1 GAS7 GBA1 GDI2 GDPD5 GET3 GFOD2 GFY GGT7 GHDC GIPC1 GJB4 GJB5 GLCE GLI2 GLT8D1 GLT8D2 GM2A GMIP GMPPA GNAI2 GNAS GNB1L GNB2 GNG4 GNG7 GNL1 GNL3 GNPAT GOLGA8H GOLT1A GPAA1 GPD1 GPR108 GPR137 GPR137C GPR161 GPR162 GPR173 GPRASP2 GPRC5A GPSM1 GPSM2 GRAMD2A GRAMD2B GRHPR GRN GRPEL1 GSDME GSN GSTZ1 GTF2H4 GTF2IRD1 GTPBP4 GUCA1B GUK1 GUSB GXYLT2 H1-10 H2AC25 H2AJ H2AZ1 H3-3A HABP4 HACD1 HACL1 HARS1 HCFC1R1 HCN2 HDAC11 HDLBP HECTD3 HEG1 HELLS HEMK1 HES2 HEXB HEXD HEXIM2 HEYL HFE HHEX HID1 HIGD2A HILPDA HIP1 HIVEP3 HK1 HK2 HKDC1 HLA-A HMBS HMG20B HMGA1 HNRNPF HOMER3 HOXA7 HOXB4 HOXB5 HOXB7 HOXB8 HOXC13 HOXC6 HPS1 HRAS HS3ST1 HSBP1L1 HSD17B11 HSD17B7 HSD17B8 HSD3B7 HSPA14 HSPA4 HSPBP1 HTR1D HTR7 ID3 IER5 IER5L IFI27L1 IFI27L2 IFI30 IFT43 IGF2BP2 IGFBP3 IGSF8 IKBKE IL17RC IL17RD IL18 IL1R1 IL27RA ILF2 ILK INAVA ING5 INHBB INKA1 INPP4B INPP5D INPP5F INPP5J INPPL1 INTS11 INTS13 IP6K2 IQCB1 IQCK IQGAP1 IRAG1 IRF9 IRS1 IRX3 IRX6 ISCA2 ISG20 ISOC2 ITGAE ITPA JAK3 JMJD7 JOSD2 JPT1 JUNB KANK3 KATNA1 KBTBD11 KCNH2 KCNH3 KCNK13 KCNMB4 KCNN4 KCTD11 KCTD14 KDELR1 KDELR2 KDELR3 KDM4B KEAP1 KIAA1217 KIF18A KIF5A KIF5C KIFC3 KIRREL2 KLC3 KLF12 KLF14 KLF6 KLHDC7A KLHDC8B KLK7 KNOP1 KPTN KREMEN2 KRT18 KRT222 KRT86 KTI12 KXD1 L1CAM LAMB1 LAMB2 LAMC1 LAMTOR4 LANCL1 LANCL3 LARP4B LBX2 LCA5 LDAF1 LDLRAP1 LENG1 LGALS1 LGALS3 LGALS8 LGMN LHFPL6 LIME1 LIMK1 LMAN2 LMNA LOC102724594 LONP2 LOXL1 LPAR5 LPCAT3 LRMDA LRP1 LRP1B LRRC1 LRRC23 LRRC37B LRRC59 LRRC73 LRRC75B LRRCC1 LRWD1 LTBP4 LTBR LTK LYPLA2 LYPLAL1 LYST LYZ LZTR1 M1AP MACROH2A2 MAD2L2 MAGEA2 MAGEA3 MAGEF1 MAGI2 MAIP1 MALL MAMDC2 MAN1A1 MAN2A2 MAN2B1 MAN2C1 MAP2K1 MAP3K11 MAP3K12 MAP3K14 MAPK12 MAPK8 MAPK8IP2 MAPKAPK3 MAPKBP1 MAPRE3 MARCHF2 MARCHF9 MARVELD3 MATCAP1 MATN2 MBD3 MBOAT1 MCEE MCF2L MCMBP MDH1 MDK MEA1 MEAF6 MECOM MED16 MED21 MED27 MEGF8 MEIS3 METRNL METTL15 METTL17 MEX3A MEX3B MFAP2 MFF MFGE8 MFSD12 MGAT4B MGAT5B MIA3 MICAL1 MICU1 MIDN MIMS2 MINDY1 MINDY3 MIS18A MISP3 MIX23 MKS1 MLF1 MLF2 MLKL MLXIPL MMEL1 MMP14 MMP24OS MMRN2 MN1 MNAT1 MOGS MOSPD3 MPC2 MPG MPHOSPH6 MPI MPP7 MPRIP MPV17L2 MPZL2 MRFAP1 MRPL22 MRPL24 MRPL27 MRPL36 MRPL38 MRPL43 MRPL44 MRPS16 MRPS17 MRPS18A MRPS22 MRPS28 MRPS5 MRPS6 MRRF MSH4 MSRB2 MSRB3 MST1 MSX1 MSX2 MTA3 MTERF3 MTFR1L MTHFSD MTMR11 MTPAP MTUS1 MUC3A MVB12A MXD4 MXI1 MXRA7 MYADM MYBBP1A MYCL MYD88 MYDGF MYG1 MYH14 MYL12B MYL6 MYL6B MYLK4 MYO10 MYO7A MYO9B MYOM3 MYORG MYPOP NAA40 NAA80 NAB2 NABP2 NAGLU NAIF1 NAPA NAT10 NAT16 NAT9 NATD1 NAV1 NAXE NBPF14 NCAM1 NCS1 NDRG4 NDUFA13 NDUFA8 NDUFA9 NDUFAF6 NDUFB11 NDUFB6 NDUFB8 NDUFB9 NDUFC1 NDUFC2 NDUFS2 NDUFV1 NDUFV3 NECTIN2 NEDD8 NEIL1 NENF NEU1 NEURL1B NF2 NFATC4 NFKB2 NFKBIA NFKBIB NFKBIZ NFS1 NGDN NGEF NHERF1 NHSL3 NIF3L1 NINJ1 NIPAL3 NKX2-8 NKX3-2 NKX6-1 NLGN2 NLRP1 NMB NMT2 NMU NOB1 NOC3L NOL10 NOL7 NOLC1 NOP10 NOP14 NOP56 NOP58 NOS3 NOTCH2NLA NOXA1 NPAS1 NPAS2 NPHP1 NPM1 NPRL3 NPTXR NPW NRBF2 NRN1L NSMCE4A NSUN6 NT5C2 NT5C3A NT5DC2 NTAN1 NUB1 NUCLEOLIN NUDT14 NUDT16L1 NUDT18 NUDT2 NUDT5 NUDT6 NUMA1 NUP35 NUP42 NXN NXT1 NYAP1 OAZ1 OAZ2 OCEL1 OCIAD2 ODAD1 ODF2 OPTN OR51B5 ORAI1 ORAI2 ORAI3 ORMDL1 OSCP1 OSGEP OST4 P2RX4 P2RY2 PABPN1 PACS1 PACSIN1 PADI3 PAK1 PAK1IP1 PALLD PAM PAN2 PAPSS1 PAPSS2 PAQR4 PAQR6 PARD3 PARM1 PARN PARP3 PAX2 PBX1 PBX2 PBXIP1 PC PCBP3 PCBP4 PCCA PCDH7 PCDHAC2 PCED1A PCGF3 PCGF6 PCNX2 PCSK7 PCYOX1L PDCD11 PDCD4 PDCL3 PDE4B PDE4DIP PDE6D PDGFC PDGFRL PDIA5 PDK4 PDLIM2 PDLIM3 PDSS1 PEG10 PEPD PEX11A PEX11G PEX16 PEX5L PFKFB3 PFKFB4 PFKP PFN1 PGBD1 PGF PHACTR4 PHAF1 PHGDH PHKG2 PHLDB1 PHLDB3 PHYH PI4K2B PI4KB PIAS1 PIAS3 PIDD1 PIERCE1 PIGS PIGT PIK3R2 PIK3R5 PILRB PIM2 PIN1 PINK1 PIP4P2 PIP5K1C PIR PISD PITHD1 PITPNM1 PITRM1 PITX2 PJA1 PKD2 PKIA PKIB PKIG PKN3 PKP2 PKP3 PLA2G4D PLA2G7 PLAAT3 PLAT PLAU PLBD2 PLCD1 PLCD3 PLCD4 PLCH1 PLEKHG2 PLEKHG4 PLEKHH2 PLEKHH3 PLEKHJ1 PLEKHM2 PLEKHO2 PLIN3 PLOD3 PLS3 PLSCR3 PLTP PLXNA3 PMF1 PMPCB PMVK PNN PNPLA6 PNPO PODNL1 POF1B POGLUT3 POLD4 POLN POLR1C POLR1G POLR2I POLR2J POLR3H POMT1 POMZP3 PON3 POP7 POPDC1 PORCN POU2F3 PPA1 PPIF PPIL2 PPM1H PPM1K PPME1 PPP1CA PPP1R26 PPP1R37 PPP1R3B PPP2R5B PPP3CA PPP6R2 PPRC1 PRAF2 PRCP PRDX3 PRDX5 PREB PRICKLE3 PRICKLE4 PRKACA PRKACB PRKCSH PRKD2 PRKDC PRMT3 PROCR PRPF38A PRPF40B PRR13 PRR14 PRRT1 PRSS12 PRSS22 PRSS27 PRSS3 PSEN2 PSMA2 PSMB2 PSMC3IP PSMD13 PSMD3 PSMD4 PSMD9 PSMG1 PSMG2 PSMG3 PSORS1C1 PSPH PSTPIP2 PTBP2 PTCHD4 PTMS PTPA PTPN2 PTPN6 PTPRCAP PTPRN2 PTRH1 PUM3 PUS3 PWWP3B PXDN PYGL QSOX1 R3HCC1L R3HDM1 RAB11A RAB11B RAB11FIP3 RAB13 RAB15 RAB19 RAB27A RAB30 RAB3B RAB3D RAB40C RAB4A RAB4B RAB5IF RAB6B RAB8A RABAC1 RABEPK RABL6 RAD23A RAET1G RALY RANGRF RARS2 RASA4 RASGRP1 RASL10B RASSF1 RASSF3 RBM10 RBM15B RBM17 RBM42 RBM43 RBM8A RBPMS RCAN1 RCAN3 RCC1L RCL1 RCOR2 RDH14 RDX RECK RECQL5 RELL2 RETREG1 RETREG3 RETSAT REX1BD RFPL2 RFTN1 RFXANK RGL2 RGS14 RGS17 RGS3 RHOA RHOC RHOD RHOF RHOV RHPN1 RILP RILPL2 RIMS3 RIN1 RIOK1 RIOX1 RIT1 RMDN1 RNASE4 RNASEK RND1 RND3 RNF114 RNF122 RNF130 RNF135 RNF181 RNF182 RNF185 RNF2 RNF26 RNPEP RNPS1 ROBO3 ROGDI ROM1 RP9 RPAP2 RPF2 RPIA RPL26 RPL26L1 RPL27 RPL35 RPL37A RPL9 RPN1 RPP38 RPS10-NUDT3 RPS11 RPS12 RPS19BP1 RPS24 RPS3A RPS4X RPS6KA2 RPS6KL1 RPS8 RPSA RPSA2 RPUSD2 RPUSD3 RRAGA RRP12 RRP9 RRS1 RSL1D1 RSPO4 RSRC1 RSU1 RTCB RTEL1 RTF2 RTKN RTL5 RTN2 RTN4RL2 RUSC2 S100A14 S100A16 SAMD13 SAMD3 SAMHD1 SAMM50 SAP30 SAR1A SAT1 SATB1 SBDS SBK1 SCAND1 SCAP SCD5 SCNM1 SCNN1D SCPEP1 SCX SDC3 SDC4 SDF2L1 SDHB SDHC SEC11A SEC31B SELENOM SELENON SEM1 SEMA3C SEMA3D SEMA4F SEMA6B SEPHS1 SERBP1 SERF2 SERINC2 SERPINF2 SERTAD1 SERTAD3 SERTAD4 SET SF3A2 SF3B1 SF3B5 SF3B6 SFN SFR1 SFXN4 SGCE SGSM1 SGSM3 SGTA SH2B2 SH2B3 SH2D4A SH2D5 SH3BGRL3 SH3BP1 SH3BP5 SH3BP5L SH3RF2 SHC1 SHF SHISA4 SHISA5 SHKBP1 SHOX2 SHROOM1 SHTN1 SIDT2 SIMC1 SIPA1 SIPA1L1 SIRT3 SKIC8 SLC12A4 SLC16A13 SLC16A3 SLC17A9 SLC1A5 SLC22A17 SLC22A31 SLC23A3 SLC25A12 SLC25A20 SLC25A22 SLC25A23 SLC25A33 SLC25A37 SLC25A39 SLC25A4 SLC25A42 SLC25A43 SLC26A11 SLC26A6 SLC27A1 SLC27A3 SLC27A6 SLC2A1 SLC2A3 SLC30A4 SLC31A2 SLC35A4 SLC35D2 SLC35E4 SLC36A1 SLC38A10 SLC39A13 SLC43A2 SLC44A2 SLC45A1 SLC4A3 SLC52A2 SLC52A3 SLC5A6 SLC61A1 SLC66A2 SLC66A3 SLC67A1 SLC6A17 SLC6A8 SLC7A5 SLC8B1 SLC9A5 SLC9B2 SLCO4C1 SLFN5 SLX1A SLX1B SLX9 SMAD6 SMARCA1 SMARCB1 SMARCC2 SMC3 SMDT1 SMG6 SMIM10L2A SMIM3 SMNDC1 SMO SMTN SNAPC2 SNAPIN SND1 SNF8 SNPH SNRNP35 SNRNP40 SNRPA SNRPA1 SNTA1 SNX1 SNX2 SNX21 SNX7 SOCS1 SOD2 SORBS1 SORBS3 SORL1 SORT1 SOX13 SP9 SPAG4 SPATA20 SPATS2 SPATS2L SPG21 SPINDOC SPIRE2 SPNS1 SPOCD1 SPOUT1 SPRTN SPSB2 SQOR SRGAP1 SRI SRP14 SRRM3 SSBP2 SSBP3 SSNA1 SSR2 SSR4 ST14 ST3GAL2 ST6GALNAC2 ST7 STAM STARD10 STARD13 STARD3 STAT2 STC2 STEAP4 STIM1 STING1 STK11IP STK16 STK33 STK36 STK39 STMN3 STS STX10 STX4 STX8 STYK1 SULF2 SULT1A2 SUMO2 SUN2 SUN3 SUOX SUPV3L1 SYBU SYNC SYNGAP1 SYNGR2 SYNM SYTL1 TAB1 TADA3 TAF5 TAF6 TAF6L TAOK2 TAP1 TAPBP TARS2 TAS2R5 TBC1D10A TBC1D17 TBC1D2 TBC1D26 TBC1D3L TBCB TBKBP1 TBP TBX2 TBXA2R TCEA2 TCF20 TCF7L1 TCOF1 TEDC1 TEPSIN TESK2 TEX19 TFAM TFAP2C TGFB1I1 THBS3 THOC3 THOC6 THRA THUMPD2 THYN1 TIAM1 TIMCC TIMM10 TIMM23 TIMP1 TIMP2 TJP3 TKFC TLE2 TM9SF1 TMC1 TMC6 TMC7 TMC8 TMCC2 TMCC3 TMCO6 TMED10 TMED4 TMEM101 TMEM106C TMEM107 TMEM109 TMEM121B TMEM129 TMEM131L TMEM132A TMEM134 TMEM145 TMEM147 TMEM14A TMEM151A TMEM160 TMEM170B TMEM184B TMEM187 TMEM200A TMEM214 TMEM221 TMEM222 TMEM25 TMEM250 TMEM254 TMEM258 TMEM37 TMEM39B TMEM53 TMEM60 TMEM61 TMEM63B TMEM69 TMEM87A TMEM94 TMSB10 TMUB1 TNFAIP1 TNFSF12 TNFSF9 TNIK TNK2 TNNI3 TNXB TOLLIP TOM1 TOM1L2 TOMM34 TOMM40L TOP3B TOP6BL TOR2A TOX2 TP53 TP53I11 TP53I13 TP53INP2 TPBGL TPGS2 TPST1 TPT1 TRABD TRADD TRAF1 TRAF3IP2 TRAFD1 TRAPPC12 TRAPPC14 TRAPPC2 TRERF1 TRIB2 TRIM15 TRIM26 TRIM3 TRIM32 TRIM38 TRIM46 TRIM5 TRIM62 TRIM69 TRIM72 TRIM8 TRIM9 TRMT1 TRPM4 TRUB2 TSACC TSC2 TSC22D4 TSEN2 TSLIG2 TSPAN10 TSPAN12 TSPAN13 TSPAN33 TSR2 TSTD1 TTC31 TTC39A TTC39B TTC4 TTC7A TTC9C TTLL3 TTLL7 TTYH3 TUBA1A TUBB6 TUBG2 TUBGCP6 TUT1 TWNK TXNRD2 TXNRD3 TYMP U2AF2 UAP1L1 UBALD2 UBE2E3 UBE2H UBE2V1 UBL5 UBL7 UBOX5 UBQLNL UBTD1 UBXN1 UBXN11 UBXN6 UCHL5 UGDH UNC45A UPF2 UPK1A UQCC5 URM1 UROD USH1G USP10 USP11 USP2 USP45 USP6NL UTP11 UTP18 UTP3 UTP6 UTRN UXT VAMP2 VAMP8 VANGL2 VAT1 VCAN VDAC2 VEGFA VEGFB VIM VMP1 VOPP1 VPREB3 VPS11 VPS16 VPS28 VPS33B VPS37D VSIG10L VWA5B2 VWA7 WAC WAPL WASHC1 WASHC5 WBP1 WDR13 WDR25 WDR37 WDR45 WDR46 WDR81 WDTC1 WFDC3 WFS1 WHRN WIPF3 WIPI2 WLS WNT7A WSB2 WTIP WWP2 WWTR1 XRCC2 XRCC4 XXYLT1 XYLT2 YIF1B YIPF3 YIPF5 YME1L1 YRDC YTHDF2 YY1AP1 ZBED2 ZBTB17 ZBTB18 ZBTB4 ZBTB45 ZBTB47 ZBTB8B ZC3H18 ZC3H7B ZC3H8 ZCCHC3 ZDHHC1 ZDHHC12 ZDHHC18 ZDHHC24 ZER1 ZFHX2 ZFP62 ZFP90 ZFPL1 ZFYVE1 ZFYVE19 ZFYVE21 ZFYVE27 ZMIZ2 ZMYND11 ZMYND19 ZNF107 ZNF121 ZNF133 ZNF185 ZNF205 ZNF213 ZNF214 ZNF217 ZNF219 ZNF251 ZNF268 ZNF276 ZNF280B ZNF296 ZNF358 ZNF365 ZNF385A ZNF438 ZNF444 ZNF446 ZNF467 ZNF485 ZNF510 ZNF574 ZNF580 ZNF585B ZNF589 ZNF599 ZNF608 ZNF629 ZNF648 ZNF658 ZNF672 ZNF692 ZNF703 ZNF771 ZNF775 ZNF792 ZNF837 ZNF843 ZNF91 ZNHIT3 ZNRF1 ZP3 ZSCAN2 ZSCAN26 ZSWIM1

Column: 42255_2024_1060_MOESM5_ESM.xlsx-Table_6-_p53_genes-gene
Genes (84): ALOX5 APOBEC3C APOBEC3H ARC ASCC3 BAX BHLHE40 BLOC1S2 BORCS7 BTG2 CAPN2 CDKN1A CERS5 CHST14 CLP1 CPSF4 DDB2 DDR1 DGKA DUSP7 E2F7 EBI3 EPHA2 ETV7 FAS FBXW7 FHL2 FUCA1 GPC1 GPR87 HES1 HHAT HSD17B3 IER5 IGDCC4 ITGA3 KRT15 LRP1 MAST4 MDM2 METTL8 MIMS2 NFKBIA NLRP1 NTPCR ORAI3 PANK1 PHPT1 PLCL2 PLEKHF1 PLK2 PLTP PLXNB2 PPM1J PRKAB1 PTAFR PTPRE RAD51C RETSAT RGS20 RHOC RND3 RPS27L RRM2B S100A2 SERPINE1 SFN SLC12A4 SLC30A1 SMAD3 STEAP3 SYTL1 TIGAR TLR3 TNFRSF10A TP53INP1 TRAF4 TRAK1 TRIML2 TRIP6 UQCC1 YPEL3 ZNF219 ZNF337
